Paper: PMC10097673
Source: Rummagene, which extracts columns of genes from supplementary tables. Genes are given as human symbols even where the study used another organism, and not in the table's order.

Column: 41598_2023_31840_MOESM2_ESM.xlsx-S4-Unnamed_13
Caption: overall CRC and site-specific CRC (distal, proximal, colon, and rectal) (see Methods, Supplementary Table **1**)  Supplementary Information 2
Genes (28): ADGRE1 CCNT2 DARS1 HLA-DRA IRF8 LCT LILRA4 LILRA6 MAP3K19 MCM6 NPC1 POLD3 PRSS21 PTPRS R3HDM1 RAB3GAP1 SCAMP5 SERPINF1 SLC41A2 SLC44A4 THSD7B TLE4 TNFRSF21 TUBB UBXN4 UGCG XPC ZNF106
